Paper: PMC5896562 (part 37 of 67)
Gene lists read by software from the paper's tables and supplementary files (Rummagene). Names were converted to human gene symbols, whatever the organism studied; row order is not kept.

Column: NIHMS882515-supplement-Supp_Table_4.xlsx-GSEA_Genesets_Analyzed-COX5B
Caption: to annotate differentially enriched biological pathways (Fig. 2b, c, Extended Data Fig. 4, and **Supplementary Table 4a–f**)
Genes (909): A2M, AAAS, AATF, ABCC1, ABHD18, ABHD6, ABI2, ABR, ACSL3, ACSS1, ACTB, ACTG1, ACTR1A, ADAM15, ADAP1, ADIPOR1, ADM, ADORA2A, ADRA1A, AFTPH, AHCTF1, AIFM2, AKAP5, AKT1S1, ALG10B, ANAPC4, ANG, ANKH, ANKRA2, ANXA5, ANXA6, AP1G1, AP3B1, APAF1, API5, APOC1, APPL1, AQP6, AQR, AR, ARB2A, ARF1, ARHGAP4, ARID3A, ARID5A, ARL13B, ARL6IP6, ARL8B, ARMCX2, ARPC2, ARRDC4, ARSA, ASS1, ATAD3A, ATF3, ATF4, ATG4D, ATM, ATN1, ATP13A3, ATP2B4, ATP5MC2, ATP5PD, ATP5PF, ATP7B, ATRIP, ATRX, ATXN1, AZGP1, B4GALT1, BACH1, BARD1, BAZ1B, BCKDHB, BCL2, BCL6, BET1, BEX4, BHLHE40, BID, BIRC5, BIRC6, BMP2, BMPR2, BMS1, BRCA1, BRD3OS, BRIP1, BST2, BUB1, C1R, C1orf174, C2, CACNB4, CACYBP, CAPG, CAPZB, CARD10, CASP8AP2, CAV2, CBL, CC2D1A, CC2D1B, CCAR1, CCAR2, CCDC6, CCNA2, CCNC, CCNE1, CCNT2, CCT4, CCT7, CD36, CDC20, CDC23, CDC25B, CDC42, CDC6, CDC7, CDK1, CDK10, CDK5, CDKN2B, CDKN3, CEBPB, CEBPG, CEMIP2, CENPA, CENPF, CEP57, CFLAR, CGREF1, CHLSN, CHPT1, CHRM1, CIRBP, CKAP4, CKS1B, CLGN, CLN6, CLPP, CNBD2, CNDP2, CNN3, CNOT8, CNTROB, COG2, COG7, COL11A1, COL12A1, COL19A1, COL6A1, COPS8, CPE, CPT2, CPVL, CREB5, CREBL2, CREM, CRIP2, CSNK1D, CSNK2A1, CSRNP2, CTAG2, CTNS, CTSB, CTSC, CTSL, CTTN, CUL1, CUL5, CXCR4, CYB5B, CYP1B1, CYP27B1, CYP51A1, DARS1, DAZAP2, DCC, DCX, DDIT4, DDR1, DDX23, DDX39A, DDX6, DEGS1, DEMA1, DGAT2, DGKD, DGKQ, DIAPH2, DLGAP5, DMWD, DNM1L, DNMT1, DOCK1, DORIP1, DPAGT1, DPY19L1, DST, DUSP14, DUSP2, DUSP5, DUSP7, DUT, DYNC2I2, DYNLL1, ECD, EDEM1, EDNRB, EEF1D, EGLN1, EGLN2, EIF2B1, EIF2B3, EIF3G, EIF3J, EIF4E, EIF4EBP1, EIF5A2, ELOF1, ELOVL1, ELP2, EMC6, EPHA2, EPM2A, ERCC4, ERLIN2, ERN1, ERRFI1, ETNK1, ETS2, ETV6, EVI2A, EXOC2, EXT1, EXTL1, FABP7, FAH, FAIM, FAM168B, FASN, FASTKD1, FBXW4, FERMT2, FGL2, FKBP1B, FKBP9, FMNL2, FNDC3A, FNIP2, FOSB, FOSL2, FOXC1, FOXD3, FOXN3, FRG1, FRY, FRYL, FRZB, FST, FTH1, FUBP3, G2E3, GABPB1, GADD45A, GADD45B, GAL, GALNT3, GAPDH, GCN1, GCSH, GDI2, GDNF, GGT1, GK, GLO1, GMEB2, GNA13, GNAO1, GNG11, GNG4, GNL3, GPAM, GPATCH8, GPR176, GPRIN1, GPX1, GPX3, GSK3B, GSN, GSPT1, GSTM1, GSTM3, GSTZ1, GTF2H1, GZF1, H2AX, H2AZ1, H2BC11, H2BC12, H3C13, H4C2, HAX1, HBD, HBG2, HDDC2, HEMK2, HERC5, HM13, HMBS, HMGB3, HMMR, HOXB13, HOXD10, HPS1, HRAS, HS2ST1, HSF1, HSPA1A, HSPA4, HSPA5, HSPA9, HSPD1, HTT, HYAL1, HYCC1, ID2, IDH3G, IFI16, IFI30, IFI35, IFT122, IGBP1, IGF2BP2, IGHMBP2, IKBKE, IL6ST, IMMT, IMPA2, IMPDH2, INCENP, INTS12, IQGAP1, IRF1, IRS2, ISG15, ITGBL1, ITPRID2, ITSN1, JAK2, JAM3, JCAD, JMJD8, JMY, KAT2B, KAT6B, KATNB1, KDELR1, KDM5A, KHDRBS1, KIF11, KIF18A, KIF1B, KIF4A, KIN, KLF10, KLF6, KLF7, KLHDC3, KMO, KPNA3, KREMEN1, KRT18, LAMC1, LAPTM5, LARGE1, LBR, LDHB, LDLR, LEAP2, LGALS3, LHFPL6, LIFR, LIG1, LMO4, LOX, LRIF1, LRP1, LRP3, LRRC41, LTBP4, LYPD1, LYST, MAD2L2, MAFF, MAGI2, MAN2A1, MANF, MAP3K10, MAP3K11, MAP3K13, MAP3K20, MAP3K4, MAP4K2, MAPDA, MAPK13, MAPK9, MAPKAP1, MATN2, MATR3, MAVS, MBTPS1, MBTPS2, MCCC2, MCF2L, MCM2, MCM4, MCM5, MCOLN2, MDC1, MDFIC, MED13, MED14, METRNL, MEX3B, MGAT5, MID1, MINK1, MKKS, MKNK2, MOAP1, MON2, MORC4, MPHOSPH9, MRPL47, MRPS24, MRPS31, MSANTD2, MSMO1, MSN, MSRB2, MT1A, MT1G, MT1X, MT2A, MTHFD1, MTX2, MYB, MYC, MYLK, NAA15, NAA35, NABP1, NAV2, NCAPD2, NCK1, NCK2, NCSTN, NDC80, NDRG2, NDUFA10, NDUFAF8, NDUFS3, NDUFV1, NECTIN1, NEDD4L, NEIL2, NELL2, NET1, NEU1, NF1, NFAT5, NFIA, NFIB, NFKBIA, NIBAN1, NIPBL, NLK, NLRC5, NOCT, NOMO1, NOP16, NR1D2, NR3C1, NRCAM, NSG1, NT5C, NT5DC2, NUCB1, NUDT15, NUP205, NUP214, NUP37, NUP85, OGDHL, OGFRL1, OGT, OPN3, OSR1, OTUD7B, OXR1, P2RX7, P3H4, P4HA1, PABPN1, PACSIN2, PAICS, PAK5, PALMD, PAPOLA, PBLD, PBX3, PCDH7, PCK2, PCNA, PCSK7, PDCL, PDE3A, PDGFD, PDIA4, PDK4, PDP1, PDS5B, PDSS1, PEA15, PFDN5, PFKFB4, PGD, PGM1, PGRMC1, PHACTR1, PHF2, PHF8, PHGDH, PHLDA1, PHLDA2, PHYH, PIAS2, PIGA, PIK3CD, PILRB, PIMREG, PLA2G4A, PLAAT1, PLAAT3, PLBD1, PLD1, PLEKHA2, PLOD3, PLPPR1, PLXNA1, PLXND1, PML, PMS2, PMVK, PNPLA3, PNPLA8, POGLUT1, POLE, POLR1A, PPAN, PPARD, PPDPF, PPIF, PPP1CA, PPP1R16B, PPP2CA, PPP4R3B, PRDX3, PRDX4, PRIM2, PRKAB1, PRKACB, PRKCA, PRNP, PRUNE2, PSAP, PSMA2, PSMA4, PSMA7, PSMB1, PSMB10, PSMB7, PSMB8, PSMC4, PSMC6, PSMD1, PSMD12, PSMD14, PSMD9, PSME3, PTGDS, PTGR1, PTK7, PTPDC1, PTPN9, PTPRO, PTPRZ1, PYGB, QKI, QTMAN, RAB11FIP5, RAB2A, RAB31, RAB35, RAB3D, RAB4A, RAB9A, RABGGTB, RAD51, RAD51AP1, RANBP9, RANGRF, RAP1B, RASA1, RBAK, RBBP4, RBM14, RBM22, RBM25, RBM39, RBP1, RBPJ, RCAN1, RCC1, RDH11, RECQL4, REEP6, RFC3, RFC4, RGS16, RHOA, RHOB, RHOBTB1, RIGI, RIN3, RIPOR2, RMC1, RNASE4, RNF11, RNF113A, RNF138, RNF144B, RNF145, RNF38, RNGTT, RNPEP, ROBO1, ROCK1, ROCK2, ROR1, RPA1, RPL14, RPL27, RPL27A, RPL35, RPL39, RPS11, RPS15, RPS24, RPS27A, RPS29, RPS3A, RPS6KA1, RPS6KA3, RPS6KA4, RRM2, RRP12, RSPH3, RTKN, RTP4, RUBCN, RUMY2, RUNX1, RUSC1, RYK, S100A4, S100A6, S100B, SACM1L, SAMD4A, SART1, SAT1, SAV1, SBNO1, SCAF11, SCIN, SCN4B, SCP2, SCRN1, SCYL1, SDC3, SDCBP2, SDF4, SDHC, SDHD, SEC13, SEC61G, SEC62, SELENOP, SEMA3B, SENP1, SERGEF, SERINC5, SERPINB6, SERPINE2, SETD1A, SF3A3, SF3B6, SGCB, SGK1, SHC3, SHROOM1, SHROOM2, SHROOM3, SIRPA, SLC16A1, SLC16A2, SLC16A4, SLC1A4, SLC25A12, SLC25A22, SLC27A2, SLC27A3, SLC29A1, SLC2A3, SLC30A1, SLC30A6, SLC35A2, SLC35B2, SLC38A5, SLC39A14, SLC50A1, SLC7A11, SLC9A5, SLCO4A1, SLU7, SMAD2, SMARCB1, SMARCD2, SMIM11, SMTN, SNAP25, SNRNP25, SNRNP27, SNRPB, SNRPG, SNX11, SNX24, SNX9, SOAT1, SOCS2, SON, SORBS1, SORBS2, SORBS3, SPATA24, SPATA33, SPHK1, SPOCK1, SPR, SPTSSA, SRGN, SRP72, SRPK2, SRSF6, SSB, SSBP2, SSH3, SSPN, SSU72, STARD3, STAT3, STEAP3, STIM1, STK36, STK38, STON1, SULF2, SUPT4H1, SYMPK, SYNRG, SYTL4, TAF1, TAF12, TAF1L, TBC1D8, TCF7, TCIRG1, TCN2, TF, TFAP4, TFIP11, TGFBR3, THBS1, THRAP3, TIAM1, TJP2, TLN1, TMBIM4, TMBIM6, TMED10, TMED2, TMEM158, TMEM167A, TMEM9B, TMF1, TMPO, TMSB15A, TMT1A, TMTC1, TNC, TNFAIP6, TNFRSF19, TNFRSF1A, TNFRSF21, TNFSF10, TNIP1, TNIP2, TOP2B, TOX, TP53, TP53INP2, TPD52L1, TPM3, TPPP, TPST1, TRAIP, TRIB2, TRIP13, TRPC1, TSC22D1, TSFM, TSPAN4, TSPAN8, TTF2, TTI2, TTK, TTYH2, TUBA1A, TUBA4A, TUBB, TUBB2A, TUBB2B, TUBG1, TUSC3, TXN, U2AF1, UBA52, UBE2G2, UBE2L6, UBE2N, UBE2T, UBE3A, UGDH, UGP2, UMPS, UPF3B, UQCRB, UQCRFS1, USP1, USP47, USP54, VCAN, VCL, VGLL4, VHL, VIM, VLDLR, VPS26C, WARS1, WDR1, WDR24, WIPF1, WIPF2, XBP1, XRCC1, XYLT1, YAF2, YRDC, YWHAZ, ZBTB6, ZC3H12A, ZDHHC16, ZDHHC20, ZFP36L2, ZFP90, ZFPL1, ZFR, ZHX2, ZMYM4, ZMYM6, ZMYND11, ZNF174, ZNF189, ZNF274, ZNF277, ZNF311, ZNF326, ZNF35, ZNF367, ZNF451, ZNF605, ZNF8, ZSCAN26, ZSWIM3, ZSWIM8, ZWINT

Column: NIHMS882515-supplement-Supp_Table_4.xlsx-GSEA_Genesets_Analyzed-ATP6V1F
Caption: to annotate differentially enriched biological pathways (Fig. 2b, c, Extended Data Fig. 4, and **Supplementary Table 4a–f**)
Genes (907): AAAS, AATF, ABCC5, ABHD2, ABRAXAS2, ACAA2, ACAD9, ACADVL, ACOX1, ACTN1, ADAM9, ADAMTS3, ADGRV1, AFF4, AGTRAP, AHCTF1, AHR, AIP, AKAP12, AKAP7, AKT1S1, ALDH3A2, ALDH4A1, ALDOA, ALG5, ALKBH1, ALX3, AMPD2, ANKRD37, ANP32E, ANXA11, AP2A2, AP2B1, AP3B1, APC, API5, APLN, APLP1, APLP2, APOBEC3B, APOD, APOE, APP, ARCN1, ARFGAP2, ARFGAP3, ARG2, ARHGAP11A, ARHGAP18, ARHGEF17, ARHGEF2, ARID3B, ARID4A, ARPC1B, ASNS, ASPH, ASPNAT, ATAD5, ATF5, ATF7IP, ATG4C, ATG4D, ATP10D, ATP11A, ATP1B1, ATP1B3, ATP5F1A, ATP5PO, ATP6V1B2, ATP7B, ATP9B, AURKA, B4GALNT1, BBX, BCAP31, BCAR1, BCAT1, BCL2, BCL2L1, BCL9, BEST1, BID, BIRC5, BRAF, BRSK2, BST2, BUB1, BUB3, BYSL, BZW2, C11orf24, C12orf60, C1R, C2CD3, CA12, CABYR, CALM1, CALR, CANX, CAP2, CAPG, CAPN1, CAPN2, CARNMT1, CASP4, CASP8, CBX2, CBX6, CCDC88A, CCN1, CCN2, CCNA2, CCNB1, CCNB2, CCND1, CCNF, CCNH, CCT6B, CD36, CD47, CD63, CD9, CDC123, CDC23, CDC42EP3, CDC6, CDK14, CDKAL1, CDKN1A, CDKN1C, CDKN2C, CDKN2D, CDKN3, CEBPD, CELF2, CEMIP2, CENPF, CEP104, CEP55, CERS2, CERS4, CHORDC1, CHPT1, CIAO1, CIB1, CIRSR, CKAP2, CKAP4, CLCN2, CLCN7, CLMN, CLN5, CLSPN, CNOT3, CNTRL, COG4, COG5, COL18A1, COL19A1, COL24A1, COL2A1, COL5A2, COL9A2, COPS5, COX5A, COX7C, COX8A, CPEB1, CPT1A, CREM, CRYAB, CRYZL1, CSF1, CSNK1A1, CSNK1D, CSPG4, CSTF2, CTDP1, CTNNB1, CTSB, CTSC, CTSV, CTTNBP2, CUTC, CX3CL1, CXXC5, CYBB, CYBRD1, CYLD, CYTH2, DAD1, DBNDD2, DCK, DCUN1D3, DDAH2, DDX19B, DDX39A, DENND5A, DGCR6, DGKA, DHFR, DHX33, DLAT, DLC1, DLG4, DLGAP5, DMC1, DNAJB14, DNAJC10, DOCK1, DRAM1, DSCAM, DUSP1, DUSP14, DUSP16, DYNC1H1, ECE1, ECH1, ECI2, EDEM1, EGLN1, EGLN2, EGR1, EHD3, EHF, EIF1, EIF1AX, EIF2AK3, EIF2S1, EIF3H, EIF4A2, EIF4A3, EIF4E, EIPR1, ELL, ELMO1, ELOVL6, EMC6, ENO1, ENO2, ENOSF1, ENTPD5, EP300, EPB41L2, EPHA2, EPHB3, EPHB4, EPOR, ERCC3, ERCC8, ERRFI1, ESD, ESPL1, ESRP1, ETF1, ETS1, EZH1, EZH2, EZR, FAF1, FAM169A, FAM178B, FANCA, FASTKD1, FAU, FAXDC2, FBLN1, FBN1, FBN2, FBXO41, FBXW2, FDXR, FGF13, FGFR1, FGL2, FIS1, FLRT3, FOXK1, FOXN3, FOXO1, FRAT1, FRK, FRMD4A, FSTL1, FUCA1, FUNDC1, G6PC3, GAB2, GAD1, GADD45B, GADD45G, GALE, GALNT2, GALNT7, GANAB, GAPDH, GCA, GCLC, GCN1, GDE1, GDF10, GFPT1, GINS2, GLA, GLB1L2, GLRX, GMDS, GNA13, GNG12, GNL3L, GOLGA5, GOLGB1, GOLPH3, GOLT1B, GORASP2, GOSR2, GPAA1, GPAT4, GPC3, GPM6B, GRAMD2B, GRB10, GRB14, GRIA3, GRINA, GSK3B, GSN, GSR, GSTM1, GTF2A1, GTSE1, H2AC13, H2AC8, H2AX, H4C5, HADH, HBEGF, HBS1L, HCFC1, HCLS1, HES1, HK1, HLA-DPA1, HLA-E, HMCN1, HMGB3, HMMR, HNRNPC, HNRNPD, HOXA13, HSD17B4, HSP90AB1, HSPA1A, HSPH1, HYAL1, IAH1, IDUA, IFI16, IFITM3, IFNGR2, IFT20, IFT25, IFT54, IFT56, IFT57, IGF2BP3, IL7R, IMPDH1, ING4, INPP5E, INTS2, IP6K2, IPO13, IPPK, IRF1, IRGQ, ISG15, ITFG2, ITGAV, ITGB3, ITGBL1, ITPR1, ITPR2, JAG1, JAK2, JUN, KAT2B, KAT6A, KBTBD11, KCNK1, KCTD12, KDM5A, KEAP1, KIAA0930, KIF11, KIF18B, KLF13, KLF9, KPNA2, LAMB1, LAMC1, LAMP2, LAPTM5, LATS1, LCP1, LDB1, LDLRAD4, LGALS3BP, LGI2, LIG3, LIMD1, LIN7C, LIPA, LMO7, LNPK, LNX2, LONP2, LOX, LPCAT4, LRCH1, LRIG1, LRP1, LRPPRC, LSM2, LY6E, LYAR, LYN, MACF1, MAD2L1, MAGEA6, MAGED1, MAGEH1, MAL, MAML1, MANBA, MAP3K12, MAP3K13, MAP3K2, MAP3K4, MAPK11, MAPK12, MAPRE2, MAPT, MARK3, MARS2, MASTL, MBNL1, MBOAT1, MBTPS1, MC1R, MCAM, MCM3, MCM8, MDC1, MDH1, MDK, MDM2, MEAK7, MED1, MED8, MEF2A, METAP1D, METTL13, METTL3, MFSD2A, MGAT5, MGLL, MIA3, MICAL1, MITF, MKRN1, MOB3C, MORF4L2, MPP1, MPPED2, MRPL11, MRPL12, MRPL15, MRPL3, MRPS12, MRPS25, MRPS7, MRTFA, MSH2, MST1, MT1G, MTCH1, MTDH, MTFP1, MTMR4, MTRF1L, MX1, MYC, MYLK, MYNN, MYO6, N4BP1, NAB2, NAP1L3, NARS1, NAV1, NBR1, NCAPD2, NCAPG2, NCLN, NDC80, NDN, NDUFB5, NDUFB8, NEK2, NEK4, NF2, NFATC4, NFE2L3, NFIB, NFIL3, NHSL3, NIM1K, NIN, NIT1, NLGN1, NNT, NOD2, NOMO1, NPAS2, NPR2, NR2F2, NR5A2, NRP1, NRP2, NRTN, NSUN3, NUDC, NUDT21, NUDT7, NUFIP1, NUP153, NUP160, NUP210, NUP214, NUP88, NXN, OCLN, ODC1, ORC2, OSBP2, OSGIN1, OSTF1, OTUD3, P2RX4, P4HB, PA2G4, PANX1, PARP1, PCDHB5, PCSK6, PDE3A, PDGFA, PDK3, PDLIM4, PDP1, PEA15, PEBP1, PEF1, PEX13, PEX14, PEX6, PFDN5, PFKFB3, PFKFB4, PGK1, PGM1, PHF1, PHF5A, PHIP, PIGQ, PIGT, PIK3CB, PIK3R1, PIM1, PIR, PITHD1, PITPNM1, PKD1, PKMYT1, PLA2G15, PLCD3, PLEC, PLEKHG5, PLK2, PLLP, PLP1, PLXNA1, PML, PMP22, PNN, POGLUT1, POLE, POLR2J3, POLR3B, POLR3D, POLR3G, POP1, POT1, PPIC, PPIF, PPM1B, PPM1F, PPM1L, PPP1CC, PPP1R9A, PPP2CA, PPP2CB, PPP3CB, PRIM1, PRKAG1, PRKCA, PRKCZ, PRNP, PRPF38A, PRPF38B, PRPF4, PRPS1, PRRC1, PRUNE1, PSEN2, PSMA5, PSMA7, PSMB1, PSMB7, PSMB9, PSMC1, PSMC5, PSMD1, PSMD2, PSMD9, PSME4, PTCH1, PTGES2, PTPA, PTPN1, PTPRK, PTTG1, PUDP, PURA, PVR, PWP1, PXN, PYROXD1, RAB10, RAB15, RAB22A, RABEP1, RABGGTB, RACGAP1, RAD51, RAD52, RALGDS, RARS1, RASA1, RASGRP3, RBL1, RBMS1, RBMXL1, RECQL, REEP1, REEP5, RETREG1, REV3L, RFC1, RGS2, RGS3, RIF1, RIN2, RNASE4, RNASEH1, RPL14, RPL17, RPL22, RPL32, RPL35, RPL37, RPS12, RPS15A, RPS29, RPS6KA3, RPS6KB2, RPS7, RPS8, RTL8C, RTN3, RTN4R, RUBCN, RUNX1, S100A10, S100A11, S100A13, SAE1, SASH1, SATB1, SBDS, SCAMP2, SCAP, SCHIP1, SCML2, SCRN1, SDCBP, SDHD, SEC11A, SEC11C, SEC24B, SEC24C, SEC63, SEH1L, SELENBP1, SELENOP, SEMA3C, SENP2, SETDB1, SETX, SF3A2, SGK1, SGO2, SGSH, SGSM2, SHOX2, SHPRH, SHROOM2, SHROOM3, SIAE, SIAH2, SIPA1L2, SIRPA, SLC12A7, SLC16A1, SLC19A1, SLC1A4, SLC20A1, SLC25A1, SLC25A10, SLC25A12, SLC25A17, SLC27A2, SLC2A4, SLC30A1, SLC30A5, SLC30A6, SLC4A11, SLC7A1, SMAD4, SMARCD3, SMC4, SMG5, SMNDC1, SNRK, SNRNP70, SNRPA, SNU13, SNW1, SNX10, SOCS6, SOD1, SOD2, SOX13, SOX6, SPAG5, SPAG7, SPATA13, SPIDR, SPIRE1, SPP1, SPRY2, SQLE, SQOR, SREBF2, SRGAP3, SRGN, SRI, SRPRA, SRSF7, ST3GAL2, ST3GAL5, ST6GAL1, STAT1, STAT6, STC2, STK11, STK17A, STK36, STUB1, SUN2, SUPT16H, SUV39H1, SYNE2, TAB1, TARBP1, TARS1, TBC1D15, TBC1D5, TBC1D8, TBP, TBX2, TCEAL1, TEAD2, TERF2, TERF2IP, TFR2, TGFB2, THBS1, TIA1, TIMP3, TKT, TM4SF1, TMBIM6, TMED7, TMEM131L, TMEM135, TMEM158, TMEM205, TMEM39A, TMEM51, TNFRSF21, TNFSF9, TNIK, TOM1L2, TOMM22, TOMM34, TOP2A, TOPBP1, TOX, TP53, TPM4, TPP1, TPX2, TRAF7, TRAFD1, TRAK1, TRERF1, TREX1, TRIM16, TRIM46, TRIP6, TRMT2A, TSPAN12, TSPAN9, TSPO, TSR1, TTC33, TUBA1A, TUFM, TUG1, TWF2, TXNL1, TYRP1, UBE2C, UBE2D3, UBE2D4, UBE2E1, UBR4, UCP2, UPF1, UPF2, UPF3A, UPP1, UQCRH, USP3, USP4, USPL1, UTP3, UTP6, VAMP3, VAMP5, VAMP8, VASH1, VCAN, VDR, VIRMA, VPS37B, VPS45, WBP1, WDR26, WRNIP1, XIAP, XRCC4, YAF2, YBX3, YIPF5, YKT6, YME1L1, YPEL5, YWHAH, ZC4H2, ZDHHC17, ZFAND5, ZFP36L2, ZFYVE27, ZMAT2, ZNF211, ZNF22, ZNF251, ZNF35, ZNF518B, ZNF547, ZNF576, ZPR1, ZW10, ZWILCH

Column: NIHMS882515-supplement-Supp_Table_4.xlsx-GSEA_Genesets_Analyzed-NDUFA10
Caption: to annotate differentially enriched biological pathways (Fig. 2b, c, Extended Data Fig. 4, and **Supplementary Table 4a–f**)
Genes (889): AAAS, ABAT, ABCB6, ABCB7, ABI1, ACAA1, ACADSB, ACAT1, ACOT7, ACSF2, ACSL3, ACTN1, ACVR1, ACYP2, ADAM17, ADARB1, ADGRB2, ADIPOR2, ADISSP, ADNP, ADSS1, AGO2, AGPAT5, AGTRAP, AHCYL1, AKAP1, ALAS1, ALDH18A1, AMFR, AMIGO1, ANGPTL2, ANGPTL4, ANGPTL7, ANP32E, APEX1, APLP2, APOM, AR, ARAF, ARFGAP1, ARHGDIA, ARHGDIB, ARID5B, ARL2BP, ARL4A, ARMCX4, ARMH3, ARPP19, ATF3, ATG4B, ATP1A1, ATP1B1, ATP2A2, ATP6V0D1, ATP6V1D, ATXN1, AURKA, AZIN1, B3GNT2, BAG6, BAX, BBS10, BCL10, BCL2L1, BID, BIRC2, BIRC3, BIRC6, BMAL2, BMP2, BRD8, BRMS1, BSG, BST1, BTG1, BUB1B, C16orf89, C1orf122, C3orf70, C6orf62, C8orf82, CA8, CALM2, CALR, CAMK1, CAMK2D, CAMKK2, CAMTA1, CAP2, CAPN3, CARM1, CASKIN2, CASP2, CASP3, CASP6, CAT, CBLB, CC2D1A, CCDC86, CCN1, CCNB1, CCNE1, CCNK, CCNL1, CCNT1, CD200, CD2AP, CD81, CDC23, CDC25B, CDC42, CDC42EP2, CDC45, CDC6, CDC7, CDCA3, CDH1, CDH13, CDK1, CDK2, CDK4, CDKN2C, CDKN2D, CDKN3, CEBPG, CENPA, CGAS, CGREF1, CHAF1A, CHCHD10, CHD9, CHMP7, CHN1, CHPT1, CHRM1, CITED2, CLCN5, CLDN7, CMPK1, CNKSR3, CNTROB, COBL, COBLL1, COG5, COL11A2, COL25A1, COL5A2, COL9A1, COX5B, CREB5, CRY1, CRYZ, CSE1L, CSF1, CSNK1D, CTAG2, CTDSPL, CTPS1, CTSA, CTSB, CTSC, CUL1, CUL2, CXCR4, CYB5R2, CYBRD1, CYP1B1, CYTH3, DAB2, DARS1, DCTN6, DDX18, DENND4B, DENND5A, DEPDC1, DGAT1, DHFR, DHX58, DIAPH1, DKC1, DLGAP5, DMPK, DNM1, DNMBP, DNTTIP2, DOCK8, DOLPP1, DPM1, DST, DTL, DTYMK, DUSP16, DUSP2, DUSP5, DYRK2, E2F1, EBNA1BP2, ECE1, ECE2, ECHS1, ECM1, EDEM1, EEF1B2, EGLN3, EGR2, EIF2S1, EIF2S3, EIF3I, EIF4EBP2, EIF4G1, ELK1, ELL2, ELOC, ELOVL6, EPB41, EPHA7, EPHX2, EPHX4, EPS15, ERCC1, ERCC5, ETFA, ETS2, ETV1, EXOC5, EXT1, EZH2, FAAH, FADS2, FAM114A2, FAM174C, FAM185A, FAM3C, FAM53B, FANCC, FBN2, FBXL3, FBXO33, FBXW2, FDFT1, FERMT1, FEZ1, FKBP15, FKBP3, FKBP5, FLOT1, FNBP1L, FNDC3B, FNIP1, FOS, FOSL1, FOXF1, FRMD4A, FSCN1, FSD1L, FSTL1, FUCA1, FYN, FZD3, G6PD, GAB1, GABARAP, GADD45A, GAS7, GBF1, GCA, GCLM, GET3, GGCX, GINS2, GLA, GLB1, GLI3, GLRX2, GNAQ, GNL1, GNPDA2, GNS, GOLGA2, GPM6A, GPM6B, GPR155, GRAMD4, GRB10, GRB2, GRIA3, GSTM4, GUCY1B1, H1-2, H2AC7, H2AX, H4C13, H6PD, HAPSTR1, HAT1, HBS1L, HCLS1, HDAC2, HDGF, HDLBP, HELLS, HEXB, HINT3, HIP1R, HIPK2, HJURP, HK2, HLA-DPB1, HMGCS1, HMGN3, HMMR, HNRNPA2B1, HNRNPU, HOMER2, HROB, HSD17B11, HSP90AA1, HSPA1B, HSPA4L, HSPA6, HSPB1, HSPH1, HTRA1, HYPK, ID4, IDH3G, IFIT2, IFIT5, IGF1R, IGF2R, IGFBP4, IGHMBP2, IL12RB2, IL13RA1, IL6R, IL7R, INO80, INPPL1, IPO11, IPO5, IQCE, IRF1, IRF2BP1, ISCA1, ISYNA1, ITGAV, ITGB8, ITM2B, ITPR1, ITPRID2, ITPRIPL2, ITSN1, JAG2, JMY, JUNB, KALRN, KATNA1, KCNC4, KCNH2, KCNJ3, KCNK1, KCNK2, KCNS3, KDM1A, KIF15, KIF20A, KIF20B, KIF4A, KITLG, KLF4, KLF6, KLHDC3, KLHL22, KLHL23, KLHL9, KLK6, KPNA1, KPNA2, LAMA4, LAMB2, LAMC1, LATS2, LDHA, LDLR, LGALS1, LGALS3BP, LGR5, LIF, LIG1, LIG3, LMAN1, LOXL2, LPAR4, LRBA, LRP1, LSM3, LTBP1, LTBR, LUM, LY6E, MAFF, MAOA, MAP1LC3A, MAP3K11, MAP3K12, MAPK10, MAPK13, MAPK8IP1, MAPRE3, MAPT, MAST2, MBD1, MBD2, MBD5, MBNL2, MBP, MCCC1, MCCC2, MCF2L, MCM4, MCUB, MEAF6, MEAK7, MED20, MEX3A, MGST2, MID1, MIPEP, MITF, MIX23, MKNK1, MMP11, MNMIP1, MOV10, MPDU1, MPHOSPH9, MRPS7, MSH6, MSRB3, MSX1, MTDH, MTHFD1, MTHFD2, MTIF2, MTREX, MTTP, MTX2, MVB12B, MYCBP2, MYL6, MYO6, MYORG, NAA38, NABP1, NAPEPLD, NCK2, NCKAP1, NCLN, NCOA4, NDC1, NDE1, NDN, NDRG1, NDUFA13, NDUFAB1, NDUFB2, NDUFB7, NDUFS4, NDUFS6, NDUFV3, NECAB3, NEK4, NELFA, NES, NF2, NFATC2, NFIB, NFIL3, NFIX, NHERF1, NHP2, NIPSNAP1, NMB, NMD3, NMT2, NOCT, NOD1, NOP16, NPC2, NR0B1, NR2C2, NR3C1, NSD2, NSMCE2, NSUN4, NTN1, NUAK1, NUFIP1, NUP107, NUP155, NUP210, NUP37, NUP50, OCLN, OPRD1, OSR2, OTULINL, P4HB, PABIR1, PAFAH1B1, PAG1, PAGE1, PAK1, PALM, PARD3, PARD6G, PARG, PARK7, PATJ, PBK, PBX1, PBX2, PC, PCBD2, PCF11, PCMT1, PCNA, PCOLCE2, PDCD5, PDE3B, PDGFA, PDGFRA, PDK4, PDP1, PDSS2, PEF1, PET100, PFDN2, PFKM, PGLS, PGM1, PHF21A, PHF3, PHLPP1, PIGF, PIGZ, PIK3C2A, PIK3CA, PIKFYVE, PITPNM2, PKN1, PLAAT4, PLAG1, PLAT, PLCB4, PLEK2, PLEKHO1, PLPP1, PLPP3, PMAIP1, PMEPA1, PML, PNO1, POLD3, POLR3G, POP4, POSTN, PPFIBP2, PPIC, PPP1R10, PPP1R16B, PPP1R3C, PPP2CB, PPP2R1B, PPP3CA, PRCC, PREP, PRKCA, PRKCD, PRKD3, PRKRA, PRMT1, PRMT2, PRMT5, PROSER2, PRSS23, PSEN1, PSEN2, PSMA2, PSMA6, PSMB10, PSMB2, PSMB4, PSMB8, PSMC2, PSMC3IP, PSMC6, PSMD2, PSMD3, PTDSS1, PTGDS, PTP4A1, PTP4A3, PTPA, PTPN13, PTS, PUM1, PUS1, PYCARD, PYGB, RAB18, RAB33A, RAB35, RAB3GAP2, RAB8B, RABGAP1, RAD51, RAD51C, RAD52, RAE1, RAF1, RALY, RAP1B, RARS1, RASA1, RASGEF1C, RASSF5, RB1, RBBP6, RBL2, RBM12B, RBM14, RBM25, RBMX, RCAN1, RDX, RELA, RERG, RGL1, RGMB, RGS14, RHOF, RIOK1, RIOX2, RIPK4, RLF, RMI1, RNF41, RNFT1, RPL12, RPL23, RPL35, RPL36, RPL38, RPL8, RPP25, RPS11, RPS13, RPS16, RPS18, RPS6KB2, RRBP1, RRM2, RSF1, RTL6, RTN2, RUVBL1, RUVBL2, S100A1, S100A11, S100A6, SCAI, SCARB2, SCML1, SCN4B, SCPEP1, SCRN1, SCUBE2, SDC2, SELENOP, SEMA4B, SEMA4G, SERPINB6, SERPINE2, SERTAD2, SET, SETD7, SFI1, SFMBT2, SGPL1, SGTB, SH3GLB1, SH3GLB2, SHC2, SHROOM3, SIAH2, SINHCAF, SIX1, SLC12A4, SLC16A3, SLC16A6, SLC1A4, SLC1A5, SLC20A1, SLC25A1, SLC27A1, SLC2A3, SLC31A1, SLC39A10, SLC39A14, SLC44A2, SLC4A2, SLPI, SLTM, SMAD1, SMARCA5, SMARCD1, SMARCD3, SMC1A, SMC4, SMS, SMURF1, SNAPC1, SND1, SNTB1, SNUPN, SNX5, SOD1, SORBS1, SOS1, SOX12, SPAG5, SPHK2, SPOCK1, SPRED2, SPRTN, SRCAP, SRI, SRSF1, SSB, SSR1, SSR2, ST13, ST3GAL1, ST3GAL6, STAT1, STC1, STK39, STON1, STUM, STX1A, SUMO1, SUPT4H1, SVIL, SYAP1, SYTL2, SYVN1, TALDO1, TBL1X, TCEAL1, TCERG1, TCN2, TCTA, TEAD2, TENT4B, TENT5A, TERT, TFCP2, TFRC, TGFB3, TGFBR3, THRB, TIGD2, TIMELESS, TIMP1, TJP2, TLE4, TLR2, TMCC2, TMED2, TMED3, TMED8, TMEFF2, TMEM116, TMEM178A, TMEM256, TMEM268, TMEM43, TMEM8B, TNFAIP3, TNFAIP6, TNFRSF21, TNIP1, TNPO1, TOMM20, TOMM22, TOMM34, TOP1, TOP2A, TOR1A, TOX4, TP53, TP53BP2, TP53INP1, TPT1, TPX2, TRAF3, TRAF5, TRAF7, TRAK2, TRIM24, TRIM27, TRIM38, TRIP10, TRIP11, TRMT112, TRPS1, TRPV1, TSC22D3, TTC7A, TTF1, TTK, TUBA4A, TUBB4A, TUBD1, TUFT1, TXLNA, TYMP, TYMS, UBA52, UBE2B, UBE4A, UBE4B, UBL5, UBXN2A, UCHL3, UPF1, UPF3B, UQCRC2, URB2, UROD, USP18, UST, VAPA, VBP1, VCAN, VHL, VIM, VPS36, VPS45, WAC, WASL, WDR37, WNK1, WWTR1, XIAP, XPO1, XPO6, XPOT, XRCC5, ZBED4, ZBED6, ZBTB1, ZBTB17, ZBTB18, ZDHHC13, ZDHHC6, ZEB1, ZFAND6, ZFP36L2, ZFYVE9, ZIK1, ZMYND10, ZNF136, ZNF148, ZNF184, ZNF239, ZNF3, ZNF304, ZNF347, ZNF35, ZNF367, ZNF443, ZNF580, ZNF711, ZNHIT6, ZSCAN16, ZSWIM8, ZZZ3

Column: NIHMS882515-supplement-Supp_Table_4.xlsx-GSEA_Genesets_Analyzed-IDH2
Caption: to annotate differentially enriched biological pathways (Fig. 2b, c, Extended Data Fig. 4, and **Supplementary Table 4a–f**)
Genes (884): AAK1, AATF, ABCB9, ABCC1, ACKR3, ACOX1, ADAM19, ADAP1, ADD2, ADISSP, ADM, ADORA2A, AFF1, AGGF1, AGK, AGL, AGPAT3, AIMP1, AIMP2, AK4, AKAP1, AKAP13, ALAS1, ALCAM, ALG9, ANGEL2, ANGPTL2, ANGPTL4, ANKRD26, ANP32E, AP1G1, AP3B1, APEX1, AQR, ARHGAP19, ARHGDIA, ARHGEF10L, ARID5A, ARID5B, ARL3, ARL8B, ARMC1, ASB6, ASB9, ASNS, ASS1, ATAD2, ATF3, ATG4A, ATG4C, ATG5, ATP1B1, ATP23, ATP2B1, ATP6V1C1, ATP7B, ATP9A, ATPAF1, AURKB, AVL9, AZGP1, AZIN1, BAG1, BAG2, BANF1, BARD1, BAX, BBLN, BCAP31, BCAT1, BCKDHA, BCL2, BCL2L1, BCL6, BET1, BIRC3, BIRC5, BIRC6, BIRC7, BNIP1, BRI3BP, BRWD1, BTAF1, BTBD2, BTF3, BTG3, BTRC, BUB1, BUD31, C2orf69, C4orf33, C5orf24, CA12, CA2, CADM1, CALM3, CALU, CAMKK2, CAP2, CAPN7, CASK, CASP4, CASP8, CAVIN1, CBFB, CBL, CBS, CCND1, CCNE1, CCNH, CCNT2, CD151, CD55, CD74, CD81, CD82, CDC16, CDC26, CDC45, CDH1, CDH11, CDK1, CDK2, CDKN1A, CDKN1C, CDKN2B, CENPC, CEP170B, CEP290, CERK, CGRRF1, CHI3L2, CHKA, CHMP2B, CHN1, CHST15, CHST2, CIC, CISD2, CKB, CLDN15, CLIP1, CLMN, CLN6, CLN8, CMTM3, COL27A1, COL3A1, COL4A5, COL5A2, COL9A1, COPB1, COQ6, COTL1, COX18, COX6A1, CRADD, CREBL2, CREG1, CRIPT, CRK, CSNK1E, CSNK2A1, CSTB, CTSV, CUL2, CX3CL1, CYB5D2, CYC1, CYCS, CYFIP1, CYFIP2, CYLD, D2HGDH, DAB2, DACH1, DCK, DCTN1, DDB1, DDIT3, DDIT4, DDR1, DDX25, DDX50, DEF8, DEGS1, DGKI, DHCR24, DHFR, DHRS1, DHX15, DHX8, DIPK1A, DKK3, DMAC2L, DMPK, DNASE1L1, DNER, DNM2, DNMBP, DNMT1, DNMT3A, DOP1A, DPM2, DPYSL3, DST, DUSP1, DUSP5, DUSP9, DUT, DYRK2, E2F2, EAPP, ECE1, ECE2, ECI1, EHD1, EIF1B, EIF2B3, EIF3J, EIF5, ELF2, ELL, EMILIN3, ENAH, ENPP1, ENPP4, ENPP5, ENTPD4, EPB41L2, EPOR, ERCC2, ERCC5, ERCC6, ERN1, ESD, ETFA, ETS1, EVI2A, F12, FABP5, FABP7, FADD, FAF1, FAH, FAM114A1, FAM171A1, FAM53C, FANCI, FAP, FARSA, FBXL5, FCGRT, FGD1, FGD6, FGFR3, FHL1, FHL2, FKBP1B, FKBP3, FMN1, FN1, FNBP1L, FNDC3B, FOS, FOXD3, FOXN3, FOXRED2, FRS2, FST, FURIN, FYB1, FZD1, FZD2, FZD3, FZD4, FZD8, GABBR1, GALNT5, GATM, GBA2, GCNT2, GDF11, GIPC1, GJB2, GLCCI1, GLCE, GMPS, GNAI1, GNG11, GNL3, GNPDA1, GNS, GOLGA2, GON4L, GOSR2, GPI, GPR137B, GPRIN1, GPS2, GPSM2, GPX7, GRB2, GRK4, GSAP, GSTT1, GTF2B, GTSE1, GUCY1B1, GUK1, GULP1, GXYLT2, H2AX, H3C7, HABP4, HAT1, HAUS6, HAX1, HBP1, HBS1L, HCFC1, HCLS1, HDAC2, HDGFL3, HECTD2, HELZ, HJURP, HLF, HMBOX1, HMGCL, HMGCS1, HNRNPC, HNRNPH2, HOMER3, HOXD4, HPCAL1, HSD17B1, HSF2, HSP90AB1, HSPB3, HSPD1, ID1, ID2, IFIT1, IFIT5, IFNGR1, IFT172, IGF2BP2, IGF2R, IGFBP7, IGFLR1, IL4R, IL6ST, IMMT, INCENP, INF2, INSR, IRF2, IRF2BPL, IRF4, IRF7, ISL2, ITGA4, ITGAV, ITPR3, ITSN2, JARID2, JPH1, KCNH2, KCTD21, KDELR2, KDM4A, KDM4D, KHDC4, KHDRBS1, KHDRBS3, KIF22, KIF3A, KIF5B, KIT, KLF4, KLF6, KLF7, KLF9, KLHDC10, KLHDC2, KLK6, KPNA6, KPTN, KREMEN1, KRT18, LAMB1, LAMC1, LAP3, LARP6, LARP7, LCORL, LCP1, LDLRAD4, LGALS1, LGALS3BP, LIG1, LIMS1, LMAN1, LMNB1, LMO4, LMO7, LPAR4, LPL, LPP, LRBA, LRIF1, LRP8, LRRC45, LRRC8A, LSM14A, LSM2, LSM5, LSR, LTB4R, LTBP3, LUM, LY6E, LY96, MAGEA3, MAGI2, MANF, MAP1B, MAP3K11, MAP3K13, MAPK12, MARK4, MAT2A, MCM4, MCM5, MCM7, MDM4, MEAK7, MED1, MELK, MIS18BP1, MKLN1, MKNK2, MMP16, MNAT1, MON2, MPHOSPH6, MPP1, MRE11, MRPL22, MRPL33, MRPS12, MRPS26, MRPS33, MSMO1, MST1, MT1M, MT2A, MTDH, MUTYH, MX1, MXD4, MYL6, MYO6, NABP1, NAGLU, NAP1L3, NASP, NCBP2, NCKIPSD, NCOA6, NDUFB8, NDUFB9, NDUFS2, NECAB3, NELL2, NEMP1, NF1, NF2, NFATC1, NFX1, NHERF2, NIBAN1, NIPBL, NKTR, NLRX1, NOC4L, NOL6, NOTCH2, NPAS2, NPC1, NR2F2, NR4A2, NRAS, NRBP1, NRIP1, NRP2, NSD1, NSD2, NSDHL, NT5C3A, NT5M, NTAQ1, NTN1, NTS, NUDT2, NUP155, NXN, OAS1, ODC1, OGFRL1, OGG1, OSBPL9, OXA1L, P3H4, P4HA2, PAK1, PAK2, PALB2, PALM2AKAP2, PAQR3, PARP2, PARP8, PC, PCLAF, PCNA, PCYOX1, PCYT1A, PDCD5, PDE4B, PDGFC, PDHB, PDLIM1, PDLIM7, PDXDC1, PEDS1, PEPD, PER2, PEX1, PFDN5, PGCKA1, PHF5A, PHKA1, PHLDA3, PIGV, PIK3C2A, PIK3CB, PIK3R1, PILRB, PIM3, PINK1, PIP4K2B, PIR, PKP2, PLAAT4, PLAT, PLD2, PLEKHG5, PLP2, PMAIP1, PMEPA1, PML, PMPCA, PMS2, PNP, PNPLA8, POLA1, POLQ, POLR2C, POLR3E, POT1, PPP1R14A, PPP1R14C, PPP1R8, PPP2CB, PPP2R1A, PPP2R3A, PPP3CA, PPT1, PRDM2, PREPL, PRICKLE1, PRKAB2, PRMT1, PRORP, PRPF38B, PRPF40A, PRR16, PRSS23, PRXL2A, PSEN2, PSMA1, PSMA7, PSMB3, PSMB8, PSMC1, PSMC3, PSMC3IP, PSMD1, PSMD14, PSMD3, PSMD4, PSMD7, PTBP1, PTGFRN, PTPA, PTPRE, PTPRO, PTS, PXMP4, QTGAL, RAB20, RAB22A, RAB26, RAB30, RAB4B, RAB7A, RABGAP1, RAD23B, RAD50, RALGAPA1, RAN, RASSF5, RBCK1, RBL1, RBM38, RBM7, RBMS1, RCHY1, RCN2, RDH10, REPS2, REXO4, RGS10, RGS17, RICTOR, RIF1, RIMS3, RIN2, RLF, RNASEH2A, RNF103, RNF138, RNF139, RNF187, RNFT2, RNPS1, ROBO1, RPA3, RPL14, RPL23, RPL27A, RPL36A, RPL38, RPL39, RPL6, RPN1, RPRD1A, RPS14, RPS18, RPS25, RPS3, RPS6KA5, RRAS, RRP1B, RRP8, RUMY2, RUNX1, RUVBL1, S100A4, S1PR2, SAMD9, SAT1, SATB2, SCAPER, SCCPDH, SCD, SCN1B, SDC4, SEC14L1, SEC62, SEH1L, SEMA3C, SEMA5A, SERBP1, SERINC5, SF1, SF3B2, SF3B4, SF3B5, SGCB, SGK1, SGO2, SH3BP4, SH3GLB1, SHOX2, SHROOM4, SIAH2, SIK1, SIK2, SIPA1, SIRT4, SIVA1, SKA1, SKP2, SLC12A7, SLC1A3, SLC22A17, SLC25A22, SLC27A2, SLC27A5, SLC35F6, SLC39A6, SLC39A7, SLC44A1, SLC7A5, SLCO4A1, SMAP1, SMARCA5, SMARCD1, SMC1A, SMG1, SMO, SMS, SMTN, SNAP23, SNAPC2, SNRNP70, SNRPF, SNTB2, SOD1, SOD2, SOD3, SON, SORL1, SP3, SPARC, SPECC1, SPEN, SPIRE2, SPRED1, SPTAN1, SQSTM1, SREBF1, SREK1, SRSF3, SSR2, SSR4, SSRP1, SSX2IP, ST3GAL1, ST3GAL2, STAG1, STEAP3, STK17A, STK4, STOM, STRN3, STUB1, STX3, SUMO1, SUSD6, SVIL, SWAP70, SYNCRIP, SYNE2, TADA2B, TAF7, TANK, TAOK2, TAPBP, TARBP2, TBC1D22A, TBC1D30, TBX2, TEAD4, TEX2, TF, TFEB, TGFA, TGFBR2, THBS1, THBS2, TIMM17A, TIMM9, TK2, TKT, TKTL1, TLR2, TM2D3, TM7SF2, TMA16, TMEM107, TMEM158, TMEM41B, TMEM45A, TMEM64, TMX4, TNC, TNFRSF11A, TNFRSF21, TNRC6C, TOP2A, TP53I3, TP73, TPM1, TPM2, TPP1, TPR, TPX2, TRA2A, TRAF4, TRAF7, TRIB1, TRIB3, TRIM13, TRIM23, TRIM27, TRIM9, TRIP10, TRIP13, TSC22D3, TSEN54, TTK, TTYH1, TUBB2A, TUBD1, TUBG1, TYMS, UBA52, UBE2D2, UBE2M, UBE2S, UBE4B, UBFD1, UBL5, UCHL1, UCP3, UGP2, UNC93B1, UPP1, USP1, USP33, UTP18, UTP20, VPS37A, VWA5A, WARS1, WDR3, WDR73, WDR83, WDSUB1, WIPF1, WRAP73, WSB2, WWP2, XK, XPNPEP1, XRCC5, YIPF4, YTHDF2, YWHAH, ZBED11, ZBTB1, ZBTB43, ZCCHC9, ZDHHC23, ZFYVE28, ZIK1, ZMAT3, ZMYM2, ZNF134, ZNF175, ZNF177, ZNF182, ZNF300, ZNF365, ZNF367, ZNF43, ZNF615, ZNF862, ZSCAN18, ZWILCH, ZWINT
